Paper: PMC7429778
Gene lists read by software from the paper's tables and supplementary files (Rummagene). Names were converted to human gene symbols, whatever the organism studied; row order is not kept.

Column: 40364_2020_Article_213.nxml--Gene
Caption: In **1**  Summary of the most common enzymes/transport systems, the genes that code for them, metabolised drugs and expected therapy outcomesDPYD[5]TYMSMTHFRTPMT[6][7]UGT1A1GSTERCC1[8]ERCC2[9][10]ABCB1, ABCC2, ABCG2XRCC1CYP2D6
Genes (9): CYP2D6, DPYD, ERCC1, ERCC2, MTHFR, TPMT, TYMS, UGT1A1, XRCC1
